Paper: PMC12014376
Source: Rummagene, which extracts columns of genes from supplementary tables. Genes are given as human symbols even where the study used another organism, and not in the table's order.

Column: v1.xml-Table_1-Gene_Symbol
Genes (38): ADAMTS1, ADAMTSL4, CCN2, COL12A1, COL1A1, COL1A2, COL3A1, COL4A1, COL6A3, DCN, FBLN1, FGB, FGF2, FN1, HSPG2, ITGA5, ITGAV, ITGB1, ITGB2, LAMB2, LGALS3, LOX, LUM, PDGFRA, POSTN, SAA1, SDC1, SDC4, SERPINA12, SERPINE1, SPARC, SPP1, TGFB1, THBS1, TIMP1, TIMP2, TIMP3, TNC

Column: v1.xml-Table_2-Gene
Genes (10): ACACB, DGAT1, FASN, LIPE, LPL, MGLL, PNPLA2, PPARG, RPS13, SREBF1
